Paper: PMC6281568
Source: Rummagene, which extracts columns of genes from supplementary tables. Genes are given as human symbols even where the study used another organism, and not in the table's order.

Column: 41419_2018_1224_MOESM3_ESM.xlsx-Sheet1-symbol
Caption: Supplementary Table 2
Genes (31): AFF4 AKT3 C16orf78 CDKAL1 DEF6 DPP6 DTNB EPSTI1 FGF14 FIG4 FRAS1 IQGAP2 KHDRBS3 MACROH2A1 MIPOL1 NCOA1 NKAIN2 NR2E3 NR3C2 NTM PCCA PCDHA1 PCDHA2 PCDHA3 PCDHA4 SDCCAG8 SLC5A10 SLCO3A1 TSHZ2 UCKL1 ZNF365
